Paper: PMC3652838
Source: Rummagene, which extracts columns of genes from supplementary tables. Genes are given as human symbols even where the study used another organism, and not in the table's order.

Column: pone.0063817.s003.doc-0-Unnamed_0
Caption: genes were examined by using 20 hemipteran mitochondrial genomes, including B. tabaci (NC 006279) (**Table S3**)  Genetic divergences of 11 mitochondrial genes in 20 hemipteran complete mitochondrial genomes. (DOC)  Click here for additional data file
Genes (8): MT-CO1 MT-ND4 MT-ND1 MT-ND3 MT-ND5 MT-CO2 MT-ATP6 MT-ND2

Column: pone.0063817.pdf-2-Unnamed_0
Genes (7): MT-ND1 MT-ND2 MT-ND5 MT-ND3 MT-ND4 MT-ATP6 MT-CO2
